Paper: PMC6723240
Source: Rummagene, which extracts columns of genes from supplementary tables. Genes are given as human symbols even where the study used another organism, and not in the table's order.

Column: genes-10-00589.nxml--Upstream_Regulator
Caption: breeds, and allowed the identification of 739 regulators (p-value < 0.05; Table S6 and **Table 3**)  IPA-based list of activated upstream regulators (sorted by z-score) in the set of DEGs according to breed (p-value < 0.01 and z-score > 2 or <−2)ACTIVATED IN IBERIANKDM5ADNMT3AAHRSMTNL1PTENHNF4ANR1H3NOS2MED1RBPJACTIVATED IN DUROCBvhtZNF106INSIG1ERBB2MEF2CMYOD1TGFB1HNF1AIL1R1SMAD3AktIGFBP2STAT5a/bSRFBDNFFSHRRB1MAPK8ESR1TBX5COL6A1METPELP1
Genes (30): COL6A1, BDNF, SMAD3, TBX5, RB1, IL1R1, IGFBP2, SMTNL1, HNF1A, PELP1, MED1, RBPJ, FSHR, ERBB2, MET, SRF, KDM5A, ESR1, HNF4A, NR1H3, MYOD1, NOS2, AHR, DNMT3A, ZNF106, MEF2C, PTEN, INSIG1, TGFB1, MAPK8
